Paper: PMC3521815
Gene lists read by software from the paper's tables and supplementary files (Rummagene). Names were converted to human gene symbols, whatever the organism studied; row order is not kept.

Column: cln-67-12-1487.nxml--FITC
Caption: a four-color combination to analyze precursor cells, granulocytic, monocytic and erythroid BM compartments (5) (**Table 1**)  Monoclonal antibody reagents used for the immunophenotypic characterization of myelodysplastic syndrome (modified from Matarraz S. et al., Leukemia 2008;22:1175-83) (5)CD117CD123CD13CD64CD16CD56NG2Glycophorin-ACD33CD25cMPOCD7CD79a
Genes (7): CD19, CD2, CD22, CD36, FUT4, ITGB3, TFRC

Column: cln-67-12-1487.nxml--PE
Genes (8): ANPEP, CD33, CD7, CSPG4, FCGR1A, IL3RA, KIT, NCAM1
